Gene lists read by software from the paper's tables and supplementary files (Rummagene). Names were converted to human gene symbols, whatever the organism studied; row order is not kept.

Genes (6): IL6 TBX21 GAPDH STAT6 IL4 STAT1
Column: molecules-27-05893.nxml--Gene
Caption: the IL-1β, IL-6, IFN-γ, IL-4, T-bet, GATA-3, STAT-1, STAT-6, and GAPDH are listed in **Table 2**  Primer sequences for qRT-PCRIL-1βReverseIL-6INF-γIL-4T-betGATA-3STAT1STAT6GAPDH

Paper: PMC9501164
